Gene lists read by software from the paper's tables and supplementary files (Rummagene). Names were converted to human gene symbols, whatever the organism studied; row order is not kept.

Genes (13): CAV1, CDK1, ESR1, MAPK1, MAPK14, MAPK8, MYC, PPARG, PRKCA, RB1, RXRA, STAT3, TNF
Column: 41598_2023_Article_49597.nxml--Name
Caption: (Fig. 10), and the basic information of the docking results was displayed in Table **4**  Information on the docking results of the top 20 significant moleculesCDK1MAPK1RB1MAPK8MAPK14

Genes (5): CDK1, MAPK1, MAPK14, MAPK8, RB1
Column: 41598_2023_Article_49597.nxml--Receptor
Caption: (Fig. 10), and the basic information of the docking results was displayed in Table **4**  Information on the docking results of the top 20 significant moleculesCDK1MAPK1RB1MAPK8MAPK14

Paper: PMC10724296
